Paper: PMC12266932
Source: Rummagene, which extracts columns of genes from supplementary tables. Genes are given as human symbols even where the study used another organism, and not in the table's order.

Column: v1.xml-TABLE_1-LPS
Genes (10): BASP1 BMP1 CD248 DSC1 DST EPRS1 FLG KIAA1671 RYR2 UGGT1

Column: v1.xml-TABLE_1-Unnamed_2
Genes (9): AHSG DSC1 DYNC1H1 ICE1 LRP1B MFAP5 NHSL1 RYR2 SCARF2

Column: v1.xml-TABLE_2-LPS
Genes (10): APOA1 BOD1L1 DSG1 HBB KIF13A KRT17 PRDX2 SERPINF2 THBS3 TTR

Column: v1.xml-TABLE_2-Unnamed_2
Genes (10): ACTC1 APOC3 APOE BOD1L1 COL10A1 IGFALS KIF13A LTF MEGF6 PSMA7

Column: v1.xml-TABLE_3-LPS
Genes (10): AFF1 CEP295 DNAH10 ENPP2 IGF2R MORF4L1 OPTN TCAF2 TRPM6 ZBTB11

Column: v1.xml-TABLE_3-Unnamed_2
Genes (10): GART MR1 MUC19 NRXN3 PIEZO2 PTPRO RBMXL3 RIC3 TUBE1 ZNF862

Column: v1.xml-TABLE_4-LPS
Genes (10): DNAH6 FHL1 HBB HP LTF NF1 PAPPA PDIA3 PSMA7 SERPIND1

Column: v1.xml-TABLE_4-Unnamed_2
Genes (10): A2M C7 CLU DCN HRNR PCLO PDIA3 PRG2 PSMB1 UGP2
